Gene lists read by software from the paper's tables and supplementary files (Rummagene). Names were converted to human gene symbols, whatever the organism studied; row order is not kept.

Genes (15): CD101, CR1, SNAI3, ARL11, TLE6, ZFP14, SLC13A2, ZNF2, CD84, STYK1, TRIM22, P2RX1, IFITM1, PGBD5, PCSK4
Column: 10565_2024_9860_MOESM1_ESM.docx-0-Ethylenediamine_Chlorobenzene

Genes (12): ARSI, CCL3, VANGL2, TAGAP, DRC2, GJD3, ALPK2, KRT6A, CCL3L1, N4BP3, SNAI2, TMEM221
Column: 10565_2024_9860_MOESM1_ESM.docx-0-Ethylenediamine_Chlorobenzene_2

Genes (17): DNAJC5B, RHCE, EVI2A, RCBTB2, TMEM266, SOWAHD, ZNF232, CD101, AQP8, P2RX1, FCGR2B, C1orf74, CD53, RGS18, PLIN4, RETN, ZNF627
Column: 10565_2024_9860_MOESM1_ESM.docx-1-Ethylenediamine_Dimethylformamide

Genes (31): ZNF512B, KRT6A, GOLGA4, CCDC80, CCL3L1, IL1B, PHACTR2, HOXA3, ZNF853, GADD45B, SAMD4A, MREG, TAGAP, EEA1, CENPE, COL27A1, HEY1, GJD3, HOXB3, ALPK2, CEACAM7, AFAP1L2, CCDC9B, RNF128, FAS, CCL3, BTG2, TNF, CCDC191, FOXQ1, GCC2
Column: 10565_2024_9860_MOESM1_ESM.docx-1-Ethylenediamine_Dimethylformamide_2

Genes (20): IFITM1, SNAI3, ZNF230, TSPAN2, PTPN22, ARL11, SPRY1, ZNF416, SIRPB1, ONECUT1, CCNA1, TGM1, FAM78A, ZNF2, DLEU7, TLE6, DNAJC5B, RAB44, FBXL16, TEC
Column: 10565_2024_9860_MOESM1_ESM.docx-2-Isophorone_Diisocyanate_Chlorobenzene

Genes (12): DUSP2, PRR15L, RASD1, ADAMTS1, FOXQ1, GJD3, KHDRBS3, KCNV1, FZD9, TNF, CCL3L1, CENPE
Column: 10565_2024_9860_MOESM1_ESM.docx-2-Isophorone_Diisocyanate_Chlorobenzene_2

Genes (23): ZKSCAN4, S100B, SELPLG, TDRD9, FPR1, RAB44, FCGR2B, TXNIP, PARVG, TMEM266, ADGRG3, DLEU7, UQCRHL, PPP1R16B, ZNF416, S100A12, ARHGDIG, NKG7, ZNF230, CCL24, DNAJC5B, RGS18, FCRLA
Column: 10565_2024_9860_MOESM1_ESM.docx-3-Isophorone_Diisocyanate_Dimethylformamide

Genes (29): GPR183, RIPK4, TNF, HEY1, SETBP1, CCL3L1, UPF3B, NOCT, CCL3, SEC14L4, CENPE, ADAMTS1, TAGAP, PLEKHG5, FZD9, MAP3K14, RND1, MREG, GJD3, PLD6, DUSP2, FRMD4B, FOXF1, HOXA3, GADD45B, FEM1A, FFAR2, SYNGAP1, RASD1
Column: 10565_2024_9860_MOESM1_ESM.docx-3-Isophorone_Diisocyanate_Dimethylformamide_2

Genes (12): ZNF250, ZKSCAN4, RGCC, ZNF843, CRB3, UQCRHL, ZSWIM3, ZNF324, P2RY12, ZNF816, CCR5, IFI44L
Column: 10565_2024_9860_MOESM1_ESM.docx-4-Ethylenediamine_Chlorobenzene

Genes (52): H2AC8, ARHGAP21, EGR3, CCDC170, FOSL1, AKAP6, CWF19L2, LMTK3, KIF20B, H2BC13, CCDC88A, MPHOSPH8, H2BC18, CACNG4, LINGO1, MAP7D3, GOLGA8N, SOX9, ARID4A, NR4A3, CENPF, KTN1, PIBF1, ZSWIM9, GADD45B, SCAPER, H1-3, UACA, ACKR3, SCARF2, H3C13, GJC1, H1-4, TPR, MTSS2, CNTN6, GEM, IGF2BP2, IL10, CEP350, RND1, H4C1, H4C5, NFIB, UPF2, EEA1, H2AC21, GLIS2, H3C2, ZC3H13, GCC2, H1-5
Column: 10565_2024_9860_MOESM1_ESM.docx-4-Ethylenediamine_Chlorobenzene_2

Genes (28): ZNF586, GPR65, UQCRHL, TBC1D19, TXNIP, TDRD6, TRIM22, ATP6V0D2, VSIG4, CLK1, C1orf74, ZNF845, ZNF691, IFI27L2, ARL17B, NHLRC1, USP9Y, ZNF695, GPR34, ADORA3, ZNF322, ZNF627, BRF2, RSAD2, RXFP1, HLA-G, SNAI3, MT1E
Column: 10565_2024_9860_MOESM1_ESM.docx-5-Ethylenediamine_Dimethylformamide

Genes (294): CAVIN2, SUSD2, TAF15, JUNB, PPP1R9A, TRIM8, FLNA, NLGN2, PLK2, KIF18B, ITSN1, SMC2, COL27A1, DNM1, RASGEF1B, CEP126, ZC3H4, CASKIN2, H4C5, MYO15B, ARHGAP21, ZC3H13, FYCO1, NUAK2, ERBB2, TPR, ARID4B, KIF1C, POLR1G, RSF1, SGO2, H1-4, PHF3, G6PD, CHGB, CLIP1, TNS4, ARID1A, NCKAP5L, CXCL2, H2BC15, TGFB1I1, LAMA5, KIF15, MYC, PHLDA1, SMC3, CKAP5, CSRNP1, BPIFB1, LGALS3BP, NFIC, XYLT2, CCN2, COL7A1, H4C1, TCF7L2, SREBF1, KRI1, RFC1, MYH10, CEP164, H4C13, RIPOR1, CELSR1, SMC4, MAP9, FOSL1, SPTBN1, DBNDD1, BAZ1B, TEAD3, PLCH1, AGRN, ABL1, SHROOM3, UACA, MYH9, CDR2L, PNN, CDCP1, SETD1A, DYRK1B, ATRX, MTCL1, MKI67, ITGB4, MAP4, MYO9B, KRT6A, EVPL, ARHGEF18, SRRM1, CTTN, CCDC88A, DSP, KCNJ2, TBX3, SCARF2, EPB41L1, IGF1R, COL18A1, MAP1B, IER2, RAI1, RTN4RL2, SMARCC2, ROBO1, MAP7D1, RUSC2, MINK1, SETD2, C1R, ADAMTS9, CENPF, CNNM1, NSRP1, LRFN3, BCAM, PRRC2B, FILIP1, CENPE, LARP1, THBS1, CSF1, MIDEAS, EIF4G3, HOXA3, UBALD1, UTP14A, BAZ1A, PRP4K, CIRSR, HNRNPU, COL4A2, ZNF628, PTGER4, CDC42BPA, RBFOX3, MYO10, MYBBP1A, CIT, TFAP2A, ZFHX4, SAFB2, PPP1R15A, ECE1, TACC2, MEX3D, RAB3B, ARID4A, MTR, HLX, CHD3, SMARCA4, SCAF1, RAD50, PHF21A, GRIPAP1, TAF3, DNMT1, ACKR3, LIMCH1, SEMA3B, CEP350, CLCF1, GLIS2, BCL6, RHOB, FMNL1, CHD1, CALD1, PRRC2C, EIF5B, GATAD2A, H2AC12, KNL1, SMC6, PRR11, KIF20B, EPHB4, TOX2, ARID1B, ZNF37A, DUSP1, HNRNPUL2, DOCK9, H2BC18, NUMA1, CDC42EP2, PCSK1N, CHD6, NOLC1, PMAIP1, CLU, H3C13, SLC16A13, AFDN, RILPL1, RAI14, LOXL4, CAST, THRAP3, NOTCH3, NCOR1, ENTPD2, COL11A1, CGN, RND3, MAML3, BICD2, CEACAM5, IER5, KDM4B, MGAT5B, EGR4, ZFP36L1, SERPINE1, AMOTL2, DPYSL2, H2AC13, MYH14, EHD2, IFT54, ARHGAP23, CCDC102A, TRIP11, COL5A2, ATN1, ABCF1, MYO18A, KAT6B, WFS1, SGK1, TJP1, CRIM1, CNOT12, GADD45B, TTLL5, LARP7, BBX, MAP3K10, PHLDB2, UHRF1, BICC1, MPHOSPH8, NIN, PIBF1, ITPR3, TNFSF18, ROCK2, IGF2BP2, ZNF609, ACTN4, SART1, H1-5, CADM4, C3, PPP1R12A, SLK, CCN1, LRRN3, TCERG1, CDK11B, CAVIN1, HIC1, MIDN, CDH1, TCF20, RRBP1, GOLGA3, MARK2, GPATCH1, PTPN14, SOCS3, LSR, ZNF185, ZC3H12A, TUBB4A, SOX12, PLEKHA6, GPRIN1, DST, TIPE1, H2AC21, PPP1R16A, KIF16B, SOX9, KTN1, BHLHE40, GCC2, WWC1, NRP2, TCOF1
Column: 10565_2024_9860_MOESM1_ESM.docx-5-Ethylenediamine_Dimethylformamide_2

Genes (26): ZNF98, CCR5, ARHGAP11B, GRIK2, ZNF250, ZNF449, FCGR2B, ATP6V0D2, ZNF416, ZKSCAN4, HCST, SPATA9, PLAG1, SPRY3, INKA1, ZNF566, IL31RA, ZNF773, ZNF671, ZNF230, PARS2, BATF2, SIT1, ZNF2, ZNF816, P2RY12
Column: 10565_2024_9860_MOESM1_ESM.docx-6-Isophorone_Diisocyanate_Chlorobenzene

Genes (29): LMTK3, KIF21A, IL10, CEP152, UACA, SOX9, NR4A3, RND1, EEA1, SGO2, OFD1, NFIB, AXIN2, GATA2, DNAJC2, LRRC37A3, ZNRF1, MAP7D3, ARID4A, NR2F1, FOSL1, NSRP1, GEM, KIF20B, CEMIP, ADRB2, CCDC88A, ACKR3, EGR3
Column: 10565_2024_9860_MOESM1_ESM.docx-6-Isophorone_Diisocyanate_Chlorobenzene_2

Genes (38): ZNF420, ZNF691, INKA1, ZNF549, NHLRC1, ZNF416, ALDOC, ZNF561, CMKLR1, PARS2, FCGR2B, ZNF10, ZKSCAN8, VSIG4, GPR141, ZNF816, ZNF230, PLAG1, TRDN, ADORA3, BATF2, GIMAP6, USP9Y, ATP6V0D2, BRF2, KIT, ZNF627, ZNF322, GPR65, TP53INP1, ZNF671, C1orf74, ZNF606, ZNF436, FPR3, ZNF449, GPR34, ZC3H10
Column: 10565_2024_9860_MOESM1_ESM.docx-7-Isophorone_Diisocyanate_Dimethylformamide

Genes (201): PLCH1, KIF21A, LRRN3, DSP, MAP7D3, CDK11B, WFS1, RAD50, SREBF1, CST1, JAG2, CEACAM5, NLGN2, PCSK1N, ROCK2, GTF2IRD1, KNL1, TAF3, SPIRE2, TPR, PPP1R12A, KRI1, SMARCC2, MYC, ZNF865, ECE1, KIF18B, RHOB, MINK1, LIMCH1, MYO15B, SCEL, FOXF2, UHRF1, AFDN, CAST, DNMT1, IGFBP1, CLU, RNF208, MIDN, PLEKHH3, ATRX, PLK2, AMH, FEM1A, KCNJ2, POLR1G, NUAK2, TIPE1, RBFOX3, CKAP5, ASAP2, FARP1, HOXA5, CTXN1, TEAD3, KIF20B, BBX, KIF4A, GPRIN1, KTN1, RND3, BHLHE40, MPDZ, TAGAP, CSPP1, LRFN3, TJP1, CCDC88A, HOXA3, CDR2L, PRR7, GRIPAP1, NR2F1, ZFPM1, SLK, CCDC102A, LRFN1, HBEGF, SEMA3B, CTTN, SPTBN1, SAFB2, SPATA33, SMC6, KAT6B, ADAMTS9, NIN, CASKIN2, FOSL1, PMAIP1, PTGER4, NSRP1, TFAP2A, RAI1, DUSP1, MICALL1, OSBPL7, CAVIN1, GATA2, TCOF1, UACA, EIF5B, SMARCA4, ZNF219, GPATCH4, NUMA1, COL4A2, IFT54, TUBB4A, COL5A2, PCSK9, C3, MAP3K10, PPP1R9A, COL4A5, CENPF, BAZ1A, MAP1B, ZNF628, SCAF1, NOLC1, MGAT5B, ATAD5, MEX3D, BCL3, SOX13, WSCD1, BCL6, AXIN2, CNOT3, TNS2, SOX9, BCAM, CLIP1, SUSD2, ARHGAP23, HLX, PPP1R16A, DNAJC2, EVPL, NCOR1, FBLN1, PLEKHN1, COL18A1, GADD45B, RASD1, C1R, PHLDA1, CCN2, GLIS2, SRRM1, SART1, FSTL4, NALF2, FYCO1, HIC1, CALD1, TCAF1, PLEKHA6, DEGS2, ARHGAP21, MFGE8, ABCF1, TNS4, RADIL, WWC1, CDC42BPA, CIRSR, LRRC37A3, CEMIP, TNFSF18, SMC3, MSX1, CHD3, DZIP1, LGALS3BP, RFC1, CADM4, CHGB, CEP152, NUMBL, ZC3H12A, RRBP1, KIF15, CCN1, AKAP12, AMOTL2, ESF1, DNM1, LSR, SOCS3, NHERF2, FILIP1, MYBBP1A, MPHOSPH8, GPATCH1, PRR11, HNF1A, UTP14A
Column: 10565_2024_9860_MOESM1_ESM.docx-7-Isophorone_Diisocyanate_Dimethylformamide_2

Paper: PMC10999393
